Paper: PMC7488499
Gene lists read by software from the paper's tables and supplementary files (Rummagene). Names were converted to human gene symbols, whatever the organism studied; row order is not kept.

Column: 12864_2020_7049_MOESM2_ESM.xlsx-Kidney_ORA-Unnamed_7
Caption: results of KEGG pathway enrichment analysis for each tissue are shown in Supplementary Table **S2**  Additional file 2: Table S2. Results of the KEGG pathway enrichment analysis considering 79 DEGs obtained from analysis of jejunum
Genes (37): ABCC4, ACAA1, ACOX2, ACSL1, ALDH3A1, BDH1, BMAL1, C1S, CBR1, CYP27B1, DGAT2, ENTPD5, FMOD, FN1, G6PC1, GALT, GSTA1, HAO1, HSPA5, HSPA8, KCNU1, LCN2, MAT2A, MGLL, NGEF, PLG, RAD50, RNF125, SFRP4, SLC25A4, SLC26A6, SLC44A4, SLC4A1, STX3, TUBB6, VNN1, ZBTB16

Column: 12864_2020_7049_MOESM2_ESM.xlsx-Jejunum_ORA-Unnamed_7
Genes (27): ABCB10, ADA, ASGR2, CCL20, CHPF, CPT1A, CXCL10, DHRS4, F2RL1, FGD1, FUT2, FZD5, GALK1, HMOX1, HOMER2, IDUA, IL13RA1, NBL1, NR1D1, NT5E, OCLN, PLA2G2D, PLXNB3, POFUT2, SLC10A2, SPR, XDH

Column: 12864_2020_7049_MOESM1_ESM.xlsx-Kidney-Table_S1_Most_differentially_expressed_transcripts_in_Kidney_between_diverging_phosphorus_diet_groups
Caption: Fig. 3. The full list of differentially expressed genes is shown in Supplementary Table **S1**  Additional file 1: Table S1. Most differentially expressed transcripts in jejunum between diverging phosphorus diet groups
Genes (98): ABCC4, ACAA1, ACADVL, ACOX2, ACSL1, ACSM4, AQP11, AQP6, BDH1, BGN, BMAL1, C1S, C7, CBR1, CD163, CIRBP, CLSTN3, COL1A1, COL1A2, COL3A1, CPT2, CYP27B1, CYP2B6, DBP, DGAT2, DNAJA1, DNAJB1, ENTPD5, EPB41, FABP3, FADS2, FITM2, FMOD, FN1, G6PC1, GALT, GC, GSTA1, HAO1, HHLA2, HPX, HSDL2, HSPA1A, HSPA5, HSPA8, HSPB6, HSPH1, IDI1, INSIG1, ITIH4, JCHAIN, KATNB1, KCNU1, LCN2, MAT2A, MGLL, MISP3, NGEF, NINL, NREP, NUAK2, ORMDL3, PDK2, PLET1, PLG, PON1, PTP4A3, PTPRT, PUM3, RAD50, RBP4, RNF125, SERHL2, SFRP4, SFXN2, SLC16A13, SLC25A4, SLC25A45, SLC26A4, SLC26A6, SLC27A2, SLC44A4, SLC4A1, SLC4A9, SLC5A9, SLC7A7, STC1, STX3, SULT1B1, SULT1C2, TFR2, TGM3, TMIGD1, TSPAN11, TUBB6, VASH1, VNN1, ZBTB16

Column: 12864_2020_7049_MOESM1_ESM.xlsx-Jejunum-Table_S1_Most_differentially_expressed_transcripts_in_jejunum_between_diverging_phosphorus_diet_groups
Genes (70): ABCB10, ABHD1, ACTMAP, ADA, ADGRG6, AKAP11, ANO6, ASGR2, AZGP1, B3GALT2, CA13, CCL20, CD320, CELF2, CHID1, CHPF, CPT1A, CXCL10, CXCL9, DHRS4, F2RL1, FGD1, FUT2, FZD5, GALK1, GJB1, GNLY, GPR146, HMOX1, HOMER2, IDUA, IFIT2, IL13RA1, MALRD1, MAPK6, MIEF2, MX2, NBL1, NCLN, NDOR1, NR1D1, NSG2, NT5E, NTS, OCLN, OSGIN1, P3H2, PHOSPHO1, PITX1, PLA2G2D, PLXNB3, PM20D1, POFUT2, PON3, PPDPF, PPP1R26, PTK6, RHPN1, SELENOP, SFTA2, SKIL, SLC10A2, SLC26A3, SLC2A4RG, SPR, SRMS, TBCD, TEF, XDH, ZFPM1
